Gene lists read by software from the paper's tables and supplementary files (Rummagene). Names were converted to human gene symbols, whatever the organism studied; row order is not kept.

Genes (48): CCN2, CD34, CDH2, CDH5, DCX, ENG, ENO2, EPHA5, FOXO1, FOXO3, GFAP, GLI1, GLI2, HES5, IL1R1, KIRREL3, KLF4, MDGA1, MMP14, NANOG, NCAM1, NEFL, NEFM, NES, NOTCH1, OLIG1, OLIG2, PCM1, PECAM1, PLAU, POFUT3, PRICKLE2, PROCR, PROM1, RBFOX3, SELE, SHH, SOX2, TEK, THSD1, THSD7A, TJP1, TNFRSF10A, TNFRSF10B, TNFRSF1B, TUBB3, TYMP, VIM
Column: 41419_2019_2055_MOESM3_ESM.doc-2-Abbreviated_name
Caption: analysis. The different primers (Eurogentec) used in this study are described in Supplementary Table **S1**  Supplementary Tables

Paper: PMC6817826
